Paper: PMC11233389 (part 3 of 9)
Gene lists read by software from the paper's tables and supplementary files (Rummagene). Names were converted to human gene symbols, whatever the organism studied; row order is not kept.

Column: 12031_2024_2236_MOESM10_ESM.xlsx-common_ave_AD4-geneName
Genes (2353): STAM, TPCN1, PCM1, MARK1, STXBP3, CEP85, MAPK1, PTPN4, RAB23, CPEB3, ASPHD1, GLIS3, CYB5R4, GPHN, OXR1, FOXJ3, DHRSX, ARL3, PROSER1, SAFB2, ECPAS, SCLT1, CHD9, PHTF1, AVL9, SH3KBP1, ABCD3, GALNT13, ZNF236, KRAS, OSBPL11, ZNF438, ALDH3A2, MIER1, TMEM132D, KAT6B, TMEM268, ELF2, ZDBF2, HIPK2, SLC9D1, ERICH1, SYTL5, ASH1L, LMBR1, SCYL2, LNPK, ADAMTS13, ZNF609, RSF1, RTF1, BRWD1, NPM1, PARN, PTPRG, HMG20A, CCSER1, BMPER, FBXL2, PIAS1, SRCAP, AGGF1, PSME3IP1, PSMC3, DGKH, SIPA1L1, PARP8, MAP4, MRPS35, PPP2R2D, SLC25A26, SYT1, UQCC1, ARHGAP35, TOX, CDC73, LONRF1, MAPK8, SLTM, CACNA2D3, DNM1L, GARNL3, ELK4, RNF10, AGPS, UCHL3, TMEM135, XRN1, TAOK1, OSBPL9, PHACTR4, CCDC39, MICU2, C6orf89, DROSHA, AP3S2, COL24A1, TRHDE, TCAIM, RICTOR, SKIL, RPRD1A, RALGPS1, PATJ, CTCF, PIKFYVE, ABCA8, PRTFDC1, ACAD11, CACNB4, DNAJC16, PDCD11, DMXL2, COL21A1, FCHSD2, SPG11, PDS5B, VRK1, TAOK3, ATRX, TMOD2, MLH3, COG3, ST18, DENND4A, VPS37A, FASTKD1, EXOG, PARD3B, ANKDD1A, DNAJC2, ETNPPL, IFT81, FOXK2, ABHD18, NDUFB2, ROBO1, NCOA3, PPP2R3C, PACRGL, CADM1, CDC42BPA, PIGK, RIGI, NEDD4L, NDC1, BIRC2, SHQ1, ATP8A1, SIK3, SNTB2, LEPROTL1, SMARCAL1, SEC24C, DENND1A, ATXN3, ADPGK, SLC39A10, MBOAT2, SCARB2, DCLK2, NDFIP2, ARHGAP26, FAM227B, EXOC5, RMC1, ARHGEF3, SLC39A6, CSTF3, TGIF2-RAB5IF, MGAT5, DOCK10, PBRM1, WDR31, KHDRBS1, ZMYM5, MSH4, REV1, ARID4B, ADAM22, FAM228B, ABCB9, CFAP70, RAPGEFL1, NHSL1, GUCY1B1, ZMYND8, ATP6V1H, CDH7, LATS1, ME1, ZDHHC15, YEATS2, PDHX, PPIL6, PLOD2, PNN, SLC38A9, GABRA2, CEP85L, RLF, VWA5A, PITRM1, GRB10, SIPA1L2, KHDRBS3, ADAM10, NAA16, VWA8, N4BP2L2, CYLD, TRMT44, NAB1, GRK3, ELP2, CCT4, RIMS1, ICA1, SESTD1, FARSA, PPP2R5A, SUSD1, GLIS1, ZFAND6, CCDC125, CNTN5, CCNY, VPS13A, MIPOL1, PPP2R1B, LRRC40, AKTIP, TRIP12, ZGRF1, BIRC6, TIA1, HECW1, CBX7, PLCB1, RHOBTB3, CRYM, GNPTAB, SIRT5, KLHL2, ESYT2, GFPT1, FGD1, SLC9C2, PALS2, SBNO1, ANKRD12, TBC1D14, FAM13B, NPAT, ZSCAN26, BLTP3B, TMEM50A, POC5, CTNNA3, ME3, SLC30A9, FNDC3B, AFF1, KDM5A, WDR1, SMG1, KLHL24, BEND6, STK39, ATXN2, AP3B2, SLC35F5, CNTNAP4, PLEKHA5, CERT1, CDC14A, ORC3, PROX1, EFTUD2, NTRK3, CCT2, TLE4, KMT2C, PSEN1, ACIN1, JPH1, UBR4, RPS6KA2, FANCB, WDR26, RNF149, MAP2K4, RARS1, TFDP2, TCF12, BTBD10, HSDL2, PLEKHM3, ERC2, HYDIN, ANKRD7, LUC7L3, GLDN, MCTP2, CBFA2T2, LSM14A, GDAP1L1, ACSL3, NR3C2, STOX1, TMCC1, FGF12, PGAP1, PPP6R3, CRIM1, CNOT6L, SYT9, PDE10A, PMPCB, MEMO1, SEL1L3, ATOSA, IFT38, PREX2, NSD3, IQSEC1, BCLAF3, GPATCH2L, M1AP, ZNF577, PTN, MARK4, CDH19, HEATR5B, TLK1, LRRC8B, PECR, ANKRD26, PHLDB2, CPT1A, MACO1, ZNF714, PRRC2C, MARCHF6, FARP2, TAF2, NFATC3, ANKIB1, ATP2B1, PTPRR, SEC11A, SENP2, CUL5, EXOC2, MAP3K4, CRPPA, CABYR, SH3D19, RAB2A, PRKDC, GNAQ, FAM185A, MIGA1, RIT1, PDS5A, STK33, NFASC, GLS2, VPS35L, PPP1R21, TK2, GON4L, FRY, LCORL, PIP4K2A, XPO1, COG6, DENND2A, ADIPOR2, ESCO1, GPAT4, ASXL3, GRAMD1B, OAT, ZNF638, PPP1CB, MAGI1, TXNL4B, PRKCB, AEBP2, HDAC9, MPP1, CPNE8, ZMYM2, TRIM24, UBE3D, SPECC1, NOL4, FCHO1, ATP8B4, UNC79, ECD, NUP153, CADPS, DOP1B, MSRA, PTP4A2, ZNF91, ARHGAP32, OTUD7B, TTC3, MAPRE2, CREBRF, DSCAM, RBM23, PRKACB, ZNF423, ARHGEF26, CLASP1, SV2B, TBK1, NDUFB5, SPPL3, EPB41L5, PHLPP2, FBXO7, TMX1, SMC1A, NIN, KCNK10, DAP3, ANKHD1-EIF4EBP3, CLOCK, MTMR3, PIAS2, EPB41, MRPL47, APC, PRELID2, INTS8, SHOC2, TAX1BP1, ZFR, IARS2, MFF, VPS53, L3MBTL4, PTPRK, TMOD1, BUD23, HECTD4, NRDC, ADAMTS17, VCAN, MSANTD3-TMEFF1, BICRAL, WDFY3, PPP4R3A, PPP2R5C, DOCK7, MAPT, EMSY, LARP1B, VPS54, MYO9A, SBDS, INO80, AUTS2, TGS1, PRDM5, MON2, KLHL7, MTNAP1, RIPK1, CCT3, FNIP1, RSBN1L, SYT16, RDX, RHEB, TRIM35, EPC2, EP300, APLF, CERCAM, FMNL3, ZC3H7A, TMEM67, NFAT5, GNAO1, CAMK4, CAMK1D, PPM1B, GTF2I, ZNF823, TCTN1, USP30, UBR5, MAP4K3, RBM5, MLLT3, SPAST, CDC40, NUP54, ADCY1, NLK, PITPNM2, TTC13, HDLBP, RAB36, RPRD1B, LRCH1, DNTTIP2, NDST3, SETBP1, TNFRSF11A, CHM, MFSD8, SSH2, GRIP1, TERF2, RALGAPA2, UBE2G1, GPR155, MTO1, KLHL20, DPP8, CCAR1, PIK3C3, CARF, ATP8A2, BCAT1, PIK3R1, SENP5, SEC62, METTL25, CMPK1, LRRK2, SETD2, NAP1L4, SYN3, TRAPPC12, ARID1A, SMARCA5, NR1D2, SSBP2, PTTG1IP, PRIMPOL, MIMS1, UBE2K, RPS6KA6, TMEM59, RUFY3, RNF38, TADA2A, CANX, MBD2, UXS1, SHLD2, GMPS, UIMC1, RASA1, MTA3, CACNA1A, LSAMP, NPAS2, KIAA1328, PCLO, CCDC3, FRYL, NEK7, TNFRSF21, PRMT3, SGCE, GRHPR, PPHLN1, FAM120B, RBBP8, DHDDS, PITPNB, MDN1, ITCH, PTPRZ1, ACTR6, DTNA, KDM4C, SLC4A10, ATF6, DENND6A, FAM135B, PUM1, ABHD2, TPK1, NCOA1, HECTD1, CSRNP3, GABRB2, CEPT1, PAPSS1, PTAR1, ITGB8, AMD1, ATP11B, TM9SF3, CDKL5, UQCRC2, AGL, TRUB1, DCAF12, EVI5, FAM114A2, QKI, MINPP1, RANBP9, SWT1, RNF168, SLC1A4, RNF13, BROX, CDKAL1, RAB3IP, KCMF1, CACNA1E, PDK1, CDK5RAP1, KPNA5, RYR2, MPP7, POLB, ZSWIM5, ZC3H6, ACER3, TDRD3, SUCLG2, NOX4, NUP98, LPAR1, TANK, WDR41, TTBK2, GABPB1, ANK2, GABBR2, TRPS1, MGA, MAP2K5, ITSN2, ZBTB41, CLVS1, TSN, FIP1L1, HACL1, KIF5B, CCT6B, CLASP2, FARS2, USP24, USP47, DEK, PKN2, PSME4, NADK2, LRRC7, DDX50, CEP43, COP1, ADGRL3, USP31, EPRS1, SNX13, AMOT, PDE1C, TLL1, CGNL1, DENND1B, SNX14, CAPRIN1, PRP4K, CSNK1G3, MPHOSPH8, RPGR, BMPR2, PAK1, AASS, DDX17, CACHD1, SLC12A2, IFT172, EYA3, NAV2, NCKAP1, MFN2, FTO, GTPBP10, PCMTD1, ASCC3, ARHGAP44, ERCC6, CDYL2, SCRN1, C4orf50, SUPT20H, GTF3C1, KIAA1217, RASGRP1, BKGD, AP3B1, ZCCHC17, SLC38A10, PPWD1, CDC14B, ELAVL2, AKAP7, G3BP1, RPS6KB1, NMT1, HNRNPM, ARHGEF10L, TIMM23, TJP1, ABL2, CSGALNACT2, CSRNP2, CRKL, CLK1, HERC1, CEP128, DOCK1, RAPGEF5, CHD2, CPNE5, FOCAD, PSMC2, SCFD1, ATAD2B, MCU, PAIP2, LUC7L, PPP1R12A, PPFIA2, PPP3CB, FKBP8, ABI1, STPG2, KLK6, NEURL1, CNOT1, AP1G1, NOL12, EML1, PRPSAP2, TIMM23B, SSR1, ATF1, TUBGCP3, BCAS3, GABPB2, NDUFA8, SORCS1, FBXO9, GPSM2, GALK2, DLAT, LPXN, FNBP4, EZH1, TMEM116, GCLM, PCGF6, SPAG16, COPG2, CCZ1B, CDC42BPB, ZBTB40, MFAP3, ZFYVE9, MCTP1, PPP2CA, POU2F1, KHDC4, LMTK2, TTC19, DHTKD1, STARD3NL, ANKRD46, GOLGA4, MARK3, RELL1, AHSA1, CC2D2B, GTF2F2, GPR161, LRBA, MTSS1, GRM1, FUT8, QTMAN, MIB1, GPATCH8, DPP6, GDAP1, TAF1, TMEM128, ARHGAP12, SLC30A6, CNOT6, RPAP2, ZNF652, VPS13C, XKR9, TTLL7, HAUS1, INTU, PDE4D, DIP2C, DPYD, RNF144A, CEP350, KIF2A, CCDC66, ERCC4, RPGRIP1, TET2, FBXL3, PLCH1, PTPRA, KCNN2, RALY, ADARB1, GPBP1, SORT1, LARP4, ITFG2, ERBIN, KAT14, CCDC62, TASOR, TNRC6B, UBXN2A, MED12L, DEGS1, MANBA, MYO5A, SEMA3A, GULP1, ACACB, RIC8B, IPCEF1, PTPRM, WDR47, CAPN7, RUSC2, GOLM2, FBXL4, XRN2, CLPX, TPST1, LIMCH1, EIF4G3, RXFP1, MAP3K2, DCLK1, GOLIM4, MORC3, EML5, HOOK3, DZANK1, H2AZ2, HSPA12A, PTPRD, AHCTF1, TBC1D30, FMN1, POLR3B, ZCWPW2, ATL1, USP42, PPP6R1, EFR3A, FBXO42, TBC1D19, SATB1, PHF3, TOGARAM1, MED13, ZFYVE16, SMAD5, PHACTR3, SOBP, DDX42, NAPB, LAPTM4B, EPHA7, FRMD3, WDR44, FMN2, CCPG1, PCDH7, BCL2L13, ITPR2, FBXL13, UHRF2, DGKE, ARAP2, PKD2, CHL1, SECISBP2L, CSPP1, TACC1, DPY19L1, TTLL5, REXO4, BRD10, DGCR8, SLC25A16, EHMT1, ATP5PD, SLK, UBAP2, ABCA5, RAD23B, ABI2, SATB2, ADGRV1, MTUS2, EEA1, EIF3M, RGS22, ALS2, SLC20A2, HIPK3, FBXO34, SAMD4A, SLCO5A1, NBAS, UBLCP1, RNF180, NRG4, RNF130, TBCE, PANK3, CNTNAP5, SPATS2, EI24, UBE2R2, KANK1, SEC14L5, MYSM1, HMGCLL1, DERL1, FAT4, CHD8, CASP8AP2, TIPARP, EPB41L4B, COPG1, PIK3C2B, MOBP, PPP4R1, KLHDC1, PTPRJ, CUL3, CHD1L, CD99L2, EDIL3, PAK3, SGPL1, ATP9A, MDGA2, HECTD2, EPS15, RAPGEF4, FANCL, YY1AP1, ZKSCAN1, ITM2B, RBFOX1, USP8, PJA2, PANK2, MARCHF8, BBS9, SPHKAP, TCF4, DYNC2H1, CHST15, STX6, RNASEH2B, TMEM260, GLB1, ANKS1B, UBAC2, KLHL27, NARS2, GOSR1, PPP3CA, CYP2J2, MYCBP2, NUP42, MDFIC, SMAP1, SFMBT2, ACBD6, DTNBP1, TMEM38B, PCYOX1, SLC37A3, DYRK1A, ZNF74, HLCS, MINDY3, PPARG, EPHA5, TAMM41, PARD3, CIT, NECTIN3, XPO6, DLGAP2, TRAPPC6B, CACNA1C, TNPO1, ANKRD30B, ARFGAP3, IDE, IQCK, CENPC, CFAP43, YWHAE, NELL2, FBXL17, RNF19B, ZFAT, TOP1, SLMAP, SLAIN2, CSMD3, ZEB1, ZDHHC4, PIK3R3, CDYL, PAN3, TMX4, AMN1, RNF214, ZCCHC8, MPDZ, CRYL1, COG5, SCAF11, NCBP3, NIPSNAP2, CAMSAP1, SLC44A1, NBEA, CDK5RAP2, ITGAV, HEATR5A, DYM, B3GLCT, TBCK, STAT5B, MEIS3, AAK1, CPLANE1, BBOF1, XPNPEP3, HP1BP3, TMEM181, CDK19, ZC3HC1, HYCC2, NEK1, ERCC6L2, DNAJC3, NUFIP2, KLHL3, ZBTB11, GSK3B, CCDC6, SMYD3, BACH1, SDAD1, SYN2, ATP2C1, MEF2C, SNX27, NOPCHAP1, OTUD4, IFT46, CDH18, ILF2, POC1B, PTBP3, AFMID, ZNF66, PEX6, BRIX1, PEX5L, TNRC6C, NKAP, NHLRC2, CABCOCO1, ZNF483, DST, DENND4C, CLIP4, NFIX, SPIDR, CHPT1, GGA1, DNAI4, TBC1D31, GOLGB1, ZBTB49, CLEC16A, HAT1, DOP1A, UBE2V2, FBXL20, SYNE1, RUNX1T1, ANKRD18A, TMEM232, TMTC3, BTAF1, LRRFIP2, NCOA2, MRNIP, RMDN2, PDE7B, PTGES3, FAM193A, MACROH2A1, ZNF385B, PTPN13, TBC1D12, WAPL, ZNF521, RFC1, PRKAA1, PDZD2, DDI2, ST3GAL6, RAB6A, GIN1, NUDT2, RABGAP1L, DDX46, MYO1E, USP48, PLPBP, GRK4, DMTF1, BANP, NEO1, CDK14, STK3, UBE4B, STRN3, CARMIL1, TUT4, NOL10, SEPTIN7, ORC4, INTS6L, NEK9, TRIP11, ARFGEF1, FNIP2, RELCH, TPP2, STRBP, IFT122, PCYT1B, ACAP2, SDF4, RERE, PUS7L, FGGY, NRXN3, KIAA0319, SPATS2L, TAB2, GNB1, ALMS1, IFNAR1, OSBPL1A, DYNC2LI1, SLC35D2, USP33, APPL1, CDC123, C2orf42, FGD4, ZNF644, ZMYND11, ADAM32, DPP10, SRFBP1, PPP2R2A, STXBP5, RIMBP2, DDHD1, TRMT61B, PPP6R2, LYRM1, METTL3, NME7, SPAG1, ROBO2, WDR20, CDK8, AGTPBP1, GAB1, WDR43, CTDSPL2, HERPUD2, SUN1, DLG2, POLI, USP25, UTP14A, PCCA, UBR3, PACSIN2, EXOC6, PALB2, TTC39C, SRPK2, UBE2D2, CNTN6, IPO9, FGF14, GARRE1, NSD2, ZDHHC21, NAA35, WDR59, NETO2, HBS1L, ADAMTS19, HNRNPUL1, SLC49A4, NALCN, LPGAT1, EGLN1, SMARCC1, MED23, SNTG1, KAT6A, CCNB1, MLIP, ATXN1, PSMA7, ZMYM4, DGKD, WDPCP, SUMF1, NEK11, MBD5, TBL1X, PPP4R3B, RSRC1, XRRA1, PAK5, CDK17, POGZ, TANC2, TBC1D1, ETFA, ZFAND1, MTCL1, RB1, GNA13, SOS2, EAF2, LRP6, LTN1, CORO1C, SMG6, EPHB2, ZMPSTE24, RNF220, PDE3B, ST3GAL3, NCAN, PKP4, TNIK, SARNP, BRWD3, TXNRD3, CTNNA2, PRICKLE2, C2CD5, PRKAR1B, LRCH3, MAP3K5, RSRC2, KTN1, RNFT2, KIF16B, RYK, BRAP, DOCK5, MTHFD2L, STAMBPL1, SLF2, IL1RAPL1, CCDC88A, DOCK9, SHTN1, DOCK3, STX17, ORC5, LDB2, USF3, POLN, RNF169, MSH3, ATG7, CCDC30, IARS1, ULK2, UGGT2, PEX1, RASGRF2, PLD1, DYNC1I1, GRIA1, GDAP2, CDC27, DLG1, LACTB2, BMAL2, RANBP2, PTPRT, CDK13, DPY19L2, EPN2, TET1, TRAPPC8, NTNG1, CFAP210, RHOT1, UBA2, ROCK1, PIBF1, PTPN9, AGK, PXYLP1, ODR4, BCAR3, PRKCZ, CATSPERE, TEAD1, COG1, CAMK2D, QSER1, APOOL, ATP6V1A, THRB, PKNOX1, EPHA3, PSMB1, MCF2L2, PPA2, KATNAL1, TMEM184B, RAB18, ASXL1, PAPPA2, SOX13, SCN8A, FSIP1, RNF24, VPS8, CEP95, SETDB2, RAB11FIP5, CCSER2, STAU2, BARD1, SPAG9, MGAT4A, CCDC47, EIF3H, CEP89, TBCD, SPECC1L, UTRN, ARHGAP5, PALS1, CWC27, DMD, UBAP2L, SLC2A13, EFCAB11, ORC2, HMGCS1, ANKFY1, DIS3L2, DEPDC5, ZHX3, ANKH, NSD1, ATXN10, SUGT1, ATAD1, NTRK2, FXR1, VAMP3, ZBTB10, R3HDM1, PLPP1, BLTP1, MAN1A2, TRAPPC9, FBXW11, APP, FAT1, UBR2, CYP2U1, ARID2, BRINP3, RAB3GAP1, MTUS1, CHN1, VPS13D, FBXW7, NUP155, CADPS2, ATP5F1C, TLCD4, GRM3, CRBN, MYO9B, ZC3H18, RALGAPB, AAGAB, PLXNC1, GUCY1A2, RPRD2, ZNF148, RILPL1, OXCT1, SOCS7, RHBDD1, NPHP1, SNX11, USP32, PLXNB3, RCAN3, SAXO6, RNF213, FAM13C, DCC, HMBOX1, PREPL, SPIRE1, CTNND2, MAML3, FNDC3A, ANKAR, DHX29, SMAP2, CCDC9, ADD3, SEC31A, SGMS1, IGDCC4, GLCE, CAPZA1, ITGB3BP, ECSIT, TYRO3, SLC33A1, ZSWIM6, TBC1D32, BRINP2, PICALM, ACER2, GLS, AFDN, PHF7, DGKB, POLK, CCDC91, ZNF292, SEPSECS, MASTL, PLEKHM1, DNAJC6, ABCA10, RABGAP1, AKAP6, CNKSR2, DNAJB12, NEK4, BFAR, AFF4, MTCL2, AMY2B, DGKI, GALNT17, SLC30A4, FAM117B, RNF216, AHI1, TENT2, RUFY2, ALAS1, NAPEPLD, ERC1, GDPD1, NKIRAS1, OCRL, IQGAP1, CUX1, STK40, USP4, ZNF451, FRMPD3, CTC1, NAV3, FOXP1, KITLG, PTPN12, TMEM138, ATP7A, PAK2, GOLGA1, VRK2, NHERF1, LMBRD1, RAVER2, SEC24B, MAPK10, CCDC90B, APIP, ANO4, DUSP16, CPSF2, ERO1A, GPR137B, IFT74, CLIP1, PRKCE, NNT, SHPRH, GOLM1, ELMOD1, USP54, ANKRD13C, SEC63, EFCAB6, CEP162, HOMER1, CCDC148, MAPK4, ZNF362, SUZ12, DCUN1D1, PRKCA, BAZ2B, GLCCI1, KCNK2, P2RX7, ZNF544, FAM13A, OGA, PCSK5, SRSF4, POPDC1, KDM7A, FPGT-TNNI3K, MSANTD3, PLXDC2, PHKB, GALNT18, GCN1, FAT3, CARM1, LUC7L2, DCHS2, BIVM-ERCC5, HNRNPU, ARIH1, COG2, RBM39, SLC22A23, FBXO11, FGFR2, ARMC9, MAN2A1, SYNJ1, RAB11FIP1, EXTL3, GAPVD1, TRMT11, RIMS2, AGO4, TXLNG, SBF2, CLNS1A, ANKRD17, GLRX3, UBXN7, FCHO2, TRIM2, DYNC1H1, USP1, CPSF6, CCDC7, SLC45A4, PDE4B, RBM26, CNTRL, GABRB3, POLD1, YTHDC2, PTGR1, ARHGEF28, ANKRD36C, CYFIP2, NFIB, SRRM1, REPS1, SDCCAG8, POLR3A, FSD1L, MTREX, HUWE1, PUM2, SNX30, ASH2L, AACS, MACF1, CAPRIN2, PDXK, TEX9, AATF, SPEN, TBPL1, MAGI3, CKAP5, CHMP5, NDUFA10, BPTF, SELENOI, UNC13C, KLHL8, EIF3A, SQLE, CWC22, ARNT2, WWC3, CDH20, USP45, ATP6V0A1, HTR4, TUT7, TUBGCP4, CAP1, ASTN2, UTP20, ETNK1, ST6GAL2, NOLC1, DCAF17, SLCO1A2, HACD1, NBEAL1, CAMLG, PLPPR5, NDEL1, UGP2, CREBBP, TP53BP1, COG7, SORBS1, BACH2, SASH1, PITPNC1, RASSF8, SYPL1, TMEM165, TRIM37, RNF111, KPNA3, HNRNPC, GAS7, FBXW4, MEGF10, UBE2Q2, RNGTT, NKAIN2, AK9, ADCY2, DNAH6, TTC7A, RBM6, PDZD8, PRUNE1, COL4A5, RPH3A, ANKRD42, ZNF841, DERL2, KCNH7, KIF15, CACNA2D1, PLEKHA1, GPN3, DNAJC10, PPP5C, ARHGAP10, DHX34, NPAS3, DNAH7, DIABLO, CWF19L2, ILRUN, TECPR2, SLC22A14, PRUNE2, EML6, ABCC1, CPNE3, OPHN1, ZCCHC2, ICE2, KIF1B, RPS6KC1, PHC3, ZFPM2, SETD3, ST7L, KIF6, ARFGEF3, RGS7, REEP1, NRXN1, TSNAX, ECE1, IBTK, DNAH14, NUP88, EZH2, TTLL11, PDAP1, ARPP21, SND1, CEP192, NELL1, NOM1, PLCL1, ZNF337, KMT5B, MLLT10, TXNDC16, COX5A, CREB3L2, MCCC1, SLC23A2, RC3H2, EMC2, UBE3C, RAPGEF2, REPS2, NIPBL, SLC15A4, MITD1, ASIC2, FOXN2, C10orf90, ZNF426, C6orf136, GINM1, LIN54, RABEP1, NEBL, SP140L, STRN, HAUS2, MVB12B, STAM2, STT3B, DCUN1D4, PHF12, USP37, SOX5, DDX10, PER3, MTM1, JMJD1C, SPPL2A, AKT2, GPATCH1, BBX, ACADM, ARHGEF12, HTT, PTDSS1, PHAX, NMT2, EPHX2, ZNF766, SPG21, HAGH, IFT88, DCAF6, HIVEP3, YPEL2, SSX2IP, AIG1, FAM120A, ZNF800, NUP205, UBQLN1, SCAP, PSMD5, HAS2, NMNAT1, FGFR1, LRRC4C, ZNF608, TBCEL, VIRMA, CA8, NXPE3, HECW2, LRPPRC, MAPKAP1, MNAT1, ANKRD31, MICU3, MBTD1, ZFX, TTC27, KPNB1, GLMN, FAM135A, CNTN1, TNKS, CMTM3, KLHDC10, HERC4, CACNB2, OGG1, C8orf44-SGK3, FKBP5, ZZZ3, PDIA4, SHANK1, PRRC2B, BRAF, PRKAG2, CNOT2, ATRNL1, TUBGCP5, DNAAF11, RNF170, DIP2B, MIA2, DNM3, AGBL3, AK5, SCCPDH, ARMC2, TMEM62, AKT3, BMPR1B, ATXN7, UTP18, NDUFS1, LZIC, MRTFA, XPO5, ATAD2, PCNX2, PAPOLA, WDR83, FAN1, MID2, HABP4, ZW10, SLC30A7, MOB1B, LCLAT1, IMPACT, TRIM33, PRRG1, CAMSAP2, MYH10, SEPTIN10, MRS2, GLIS2, RBM34, ELMOD3, NF2, LRFN2, OMA1, ZNF536, PASK, ZZEF1, TBC1D5, LIFR, SLC9A9, SNX2, WBP2NL, ARL13B, TNPO3, OTULIN, EPB41L2, GPLD1, SEPTIN11, ACP6, ILKAP, AGPAT4, DZIP3, COBL, VAPB, MTCH2, MYO1D, ASPH, CAMK2G, METTL6, NEMF, PHIP, CADM2, BMERB1, RALGAPA1, IQUB, NAXD, SIPA1L3, RALBP1, GRIN2A, GAS2, SLC16A14, SLC39A8, SLC4A1AP, TANGO6, R3HDM2, PCNT, NIT2, FAM171B, ARHGAP17, NCAM1, BACE2, HSPA4, FER, NUDC, GBF1, PIGN, MARCHF7, ZC3H13, ERI3, HDGFL3, ASAP1, CERS6, PDE8A, DRC1, KANSL1L, UBXN4, DNA2, BAZ1A, SENP1, GOLPH3, HACE1, ARL8B, NCAM2, CREG1, NMD3, PIK3C2A, GIGYF2, SLAIN1, HPS5, SLC6A6, VPS13B, BAZ1B, RAPGEF6, RYR3, CHD6, PPARGC1A, MAG, DPYSL5, PI4KA, BTBD7, SLC8A2, PTK2, AQR, WDR17, YME1L1, PHF8, AOPEP, CUX2, RAB10, ZNF44, ZCRB1, NCEH1, PWWP2A, KMT2A, KDM1A, ATP13A3, ZNF532, ATP9B, ATP2B4, ARID1B, SPATA6, PPP1R13B, PCNX1, NT5C3A, REEP3, TTC1, BIVM, LCA5, LRP2, PHF20L1, APBB2, PPP2R2B, TASP1, FBXL5, ZC3H12B, FNBP1, ANO5, PHF20, MAGI2, TMEM192, KMT2E, VEZT, RGS12, DPYSL2, ERBB4, FAM110B, RNF138, ATG4C, SH3GL3, PRMT2, WDR37, SLF1, DOCK4, DHX36, ABCA3, PNPT1, ENOX1, TM7SF3, LONP2, DARS1, UPF2, CTH, PLPPR4, KIAA1549L, SLC30A5, KIAA0319L, ACVR2A, DNAL1, ACTR3B, HFM1, LARP4B, VPS50, RTN1, HIBADH, CCDC126, ZFHX4, WAC, DHX57, PDCD4, MTDH, ZNF827, XPO4, MCM3AP, NUP133, SLC4A7, SERGEF, ZBTB44, AP4S1, CDIN1, RFX3, ARFGEF2, SLC38A1, PPIL4, PARG, TMOD3, TRPC1, ZNF81, RDH11, MMS19, CSE1L, FERMT2, PEX3, PATL1, FMNL2, MED13L, TTC7B, TIAM1, DDX6, TUSC3, EHBP1, FAF1, CEP290, ELMO1, GLE1, TMEM245, EIF2AK4, COPS4, RPS6KA5, RSL1D1, NRCAM, RUNDC3B, GSE1, NF1, ATM, FSTL5, RBM33, PPP2R3A, ELP3, UTP4, SUCO, CCDC175, WASHC5, MOB1A, LAMA2, PREX1, ANAPC2, ZBTB35, GKAP1, WDR7, CABLES1, ARMH3, KCNH1, MAP7, URI1, MAML2, NRXN2, ZNF124, METAP2, ZDHHC20, LRP1B, ZNF208, CEP112, HAUS6, RBL1, IFNGR2, LYST, PIEZO2, SENP6, CAMKK2, ASB3, HYCC1, GDI2, TAF4B, SMURF2, SVOP, ATG5, EXOC6B, ICA1L, FGD6, ZNF680, LOC127814297, ENGASE, ZNF430, OGDH, KCNIP4, ADGRB3, SKAP2, MAP3K21, RASAL2, CUL2, STAU1, LARGE1, JAZF1, PHLPP1, ARB2A, MAP7D2, GLG1, OXNAD1, PEAK1, RNF19A, STXBP5L, IRAG2, NDRG3, PKN1, CBL, TCERG1L, SHKBP1, KCNH5, SCMH1, MORN2, HIF1A, YAF2, SOX6, SPATA7, ZNF610, GPBP1L1, WASHC3, CCNYL1, POU6F2, IPO7, LUZP2, FAIM, SMAD4, GABRG3, KHDRBS2, ZUP1, SUV39H2, GFM2, ATE1, TANC1, LRRC49, SCAI, MIA3, STIL, RASAL1, STOX2, UBE3A, REV3L, TTC28, RMDN3, NRIP1, SLC4A4, DYNC1LI1, ALG8, KCTD3, KIDINS220, AP3S1, ARCN1, USP14, MAP3K1, KIF3A, MTMR12, HDAC11, TRAM1, SLC10A7, ANKRD36, SANBR, ABCC4, PDE1A, HPRT1, PHACTR1, GRIN2B, LETMD1, MYT1L, CRAMP1, VMP1, TIMMDC1, GREB1L, CACUL1, SLC9B1, IFTAP, FAM169A, ZNF420, ZNF418, UBN2, MAP4K5, EIF3E, ME2, AFF2, NCOR2, SMC3, USO1, CIRBP, PRDM2, PSD3, PCCB, GRB14, DISC1, YARS1, EEF1AKMT1, ABR, AMBRA1, SEMA3C, ACTR2, AKAP12, CNIH4, AKAP10, SH3GLB1, USP34, DRC8, SLC25A24, ANK3, VWA3A, CHD7, ANO10, NFKB1, RTN4, FBN1, TYW1B, RASA2, CRB1, PCSK6, KRABD5, ITPKC, MAPK9, KCNH8, ARID4A, TENM3, PMS1, POT1, SCAF8, CARNMT1, SCAF4, KCNQ3, NSMAF, SLC41A2, RTN3, TARS3, UCK2, PAXBP1, CBFB, DNAJC1, TULP4, MYO16, ANKHD1, EEFSEC, MFN1, SYT14, SRBD1, PAFAH1B2, FAM193B, PLCE1, SNX1, TMEM87A, KAT2B, TRPM7, DENND5B, CNPY3, PHF21A, UBR1, MKLN1, TEX2, PALM2AKAP2, TSGA10, DMXL1, AGAP1, TMTC2, KREMEN1, INCENP, SCAMP1, ANKRD6, KANSL1, SLC8A1, KATNAL2, XYLT1, CPEB4, BDP1, MEF2A, SF3B3, ADCY9, LDLRAD3, ABAT, TRAPPC10, SIN3A
